Source: Rummagene, which extracts columns of genes from supplementary tables. Genes are given as human symbols even where the study used another organism, and not in the table's order.

Genes (7): CLEC3A, ERICH1, GNB5, POLR2E, PRKN, RUNX1, SNRPN
Column: 41421_2024_652_MOESM2_ESM.xlsx-Table_S13-Unnamed_5

Genes (305): ABCC8, ABCG2, ABI3BP, ABR, ADAMTSL1, ADCY3, AFAP1, AGAP1, AIG1, ALX4, AMIGO2, ANO3, APOB, APP, ARHGAP42, ARHGEF28, ASIC2, ASTN2, ATAD2B, ATP6V0A4, B4GALNT3, BDKRB2, BMPR1B, BTBD3, BTNL2, C2CD2L, CAAP1, CAPN9, CAPZB, CARS2, CCBE1, CCDC122, CCDC146, CCND3, CD300A, CD53, CDCA7L, CERS1, CHL1, CHMP4C, CHN2, CLHC1, CNBD2, CNTN4, COL2A1, CPPED1, CRB1, CRIM1, CSMD1, CSMD3, CTNNA3, CTNND2, CWC22, DAZAP2, DCLK1, DDX10, DENND4C, DENND5B, DHTKD1, DIABLO, DISC1, DKK3, DNAH14, DNAH3, DNMT1, DPP6, ECEL1, EIF4E1B, EIF4G3, ELOVL6, ENDOD1, ENTREP1, EPHA6, ESR1, EXOC4, EXOG, FAM117A, FAM47E, FAM47E-STBD1, FAT1, FAXC, FBXO25, FGF1, FGF22, FKBP6, FLT1, FREM1, FRMD4A, FSTL5, FTO, GABBR2, GABRB1, GARNL3, GDF1, GLIPR2, GLP1R, GLRA3, GMPR, GNA15, GNAL, GRID2, GRIN2B, GUCY1A2, HABP2, HACL2, HDAC4, HIBCH, HNF1B, IDO2, IFT56, IGF2R, IMPA1, INPP4B, IQCH, ITGAE, ITGB2, ITGBL1, JAG2, JAK1, KANK4, KAT7, KATNAL1, KCNIP4, KDM5B, KIAA0930, KIF24, KIRREL3, KLHL29, KSR2, LDLRAD4, LEPR, LEPROT, LGI2, LIMA1, LINGO2, LMO7, LPCAT1, LRRC43, MACROD2, MACROH2A2, MAGI2, MBD5, MBNL1, MED27, MEF2B, METTL3, MGAT4C, MIS18A, MME, MMP13, MPPE1, MREG, MSRA, MYH2, MYLK4, MYOM2, NALF1, NAV1, NEK6, NELL1, NFIB, NOL4, NOS1AP, NOX4, NPAS2, NPAS3, NPIPB9, NT5DC3, NTSR1, OLFM1, OSBPL5, PARD3B, PARVB, PCDH17, PCDH7, PCP4, PDCL3, PDGFA, PECR, PHACTR3, PHF14, PICALM, PKD1L2, PKNOX2, PLCG2, PNPLA3, POC5, POU6F1, PPP1R14C, PPP1R21, PPP1R26, PPP2CB, PREX2, PRKAR1B, PRKCE, PRKD2, PRR5L, PSD3, PTP4A3, PTPRD, PTPRM, PTPRN2, PXDNL, PYHIN1, QRICH2, QTMAN, RAB2B, RAB31, RAB8A, RALGDS, RAVER2, RBFOX1, RBM6, RBPJL, RBPMS, RCBTB1, RCSD1, RDH8, REG4, REL, RFC3, RGS6, RIT2, RUFY4, RYR2, RYR3, SAMD12, SAMM50, SCARA3, SDC2, SDCCAG8, SDK1, SEC13, SEMA3C, SEMA5A, SEZ6L, SFMBT1, SGCD, SHANK3, SIK3, SIPA1L3, SLAMF6, SLC10A7, SLC22A1, SLC22A2, SLC22A23, SLC25A18, SLC25A21, SLC25A51, SLC26A7, SLC39A11, SLC8A3, SLC9A2, SLCO1A2, SMAGP, SMARCA2, SMYD3, SNTG1, SNTG2, ST7, STAB2, STAMBP, STK32A, STOX2, STXBP6, SV2B, TAB1, TAC4, TBC1D4, TCF4, TDRP, TEAD2, TENM2, THSD4, TLL1, TMEM132D, TMEM161A, TNIK, TNRC18, TNRC6C, TOX4, TRHDE, TRIM9, TSHZ3, TSNARE1, TTC29, TTC34, TTC39C, TTC7A, TULP2, UBASH3B, UBN1, ULBP1, VSTM2L, WWOX, ZCCHC4, ZDHHC19, ZFAND1, ZFPM1, ZMYND8, ZNF135, ZNF385A, ZNF385D, ZNF484, ZNF83
Column: 41421_2024_652_MOESM2_ESM.xlsx-Table_S14-Unnamed_2; 41421_2024_652_MOESM2_ESM.xlsx-Table_S14-Unnamed_5

Genes (303): ABCC8, ABCG2, ABI3BP, ABR, ADAMTSL1, ADCY3, AFAP1, AGAP1, AIG1, ALX4, AMIGO2, ANO3, APOB, APP, ARHGAP42, ARHGEF28, ASIC2, ASTN2, ATAD2B, ATP6V0A4, B4GALNT3, BDKRB2, BMPR1B, BTBD3, BTNL2, C2CD2L, CAAP1, CAPN9, CAPZB, CARS2, CCBE1, CCDC122, CCDC146, CCND3, CD300A, CD53, CDCA7L, CERS1, CHL1, CHMP4C, CLHC1, CNBD2, CNTN4, COL2A1, CPPED1, CRB1, CRIM1, CSMD1, CSMD3, CTNNA3, CTNND2, CWC22, DAZAP2, DCLK1, DDX10, DENND4C, DENND5B, DHTKD1, DIABLO, DISC1, DKK3, DNAH14, DNAH3, DNMT1, DPP6, ECEL1, EIF4E1B, EIF4G3, ELOVL6, ENDOD1, ENTREP1, EPHA6, ESR1, EXOC4, EXOG, FAM117A, FAM47E, FAM47E-STBD1, FAT1, FAXC, FBXO25, FGF1, FGF22, FKBP6, FLT1, FREM1, FRMD4A, FSTL5, FTO, GABBR2, GABRB1, GARNL3, GDF1, GLIPR2, GLP1R, GLRA3, GMPR, GNA15, GNAL, GRID2, GRIN2B, GUCY1A2, HABP2, HACL2, HDAC4, HIBCH, HNF1B, IDO2, IFT56, IGF2R, IMPA1, INPP4B, IQCH, ITGAE, ITGB2, ITGBL1, JAG2, JAK1, KANK4, KAT7, KATNAL1, KCNIP4, KDM5B, KIAA0930, KIF24, KIRREL3, KLHL29, KSR2, LDLRAD4, LEPR, LEPROT, LGI2, LIMA1, LINGO2, LMO7, LPCAT1, LRRC43, MACROD2, MACROH2A2, MAGI2, MBD5, MBNL1, MED27, METTL3, MGAT4C, MIS18A, MME, MMP13, MPPE1, MREG, MSRA, MYH2, MYLK4, MYOM2, NALF1, NAV1, NEK6, NELL1, NFIB, NOL4, NOS1AP, NOX4, NPAS2, NPAS3, NPIPB9, NT5DC3, NTSR1, OLFM1, OSBPL5, PARD3B, PARVB, PCDH17, PCDH7, PCP4, PDCL3, PDGFA, PECR, PHACTR3, PHF14, PICALM, PKD1L2, PKNOX2, PLCG2, PNPLA3, POC5, POU6F1, PPP1R14C, PPP1R21, PPP1R26, PPP2CB, PREX2, PRKAR1B, PRKCE, PRKD2, PRR5L, PSD3, PTP4A3, PTPRD, PTPRM, PTPRN2, PXDNL, PYHIN1, QRICH2, QTMAN, RAB2B, RAB31, RAB8A, RALGDS, RAVER2, RBFOX1, RBM6, RBPJL, RBPMS, RCBTB1, RCSD1, RDH8, REG4, REL, RFC3, RGS6, RIT2, RUFY4, RYR2, RYR3, SAMD12, SAMM50, SCARA3, SDC2, SDCCAG8, SDK1, SEC13, SEMA3C, SEMA5A, SEZ6L, SFMBT1, SGCD, SHANK3, SIK3, SIPA1L3, SLAMF6, SLC10A7, SLC22A1, SLC22A2, SLC22A23, SLC25A18, SLC25A21, SLC25A51, SLC26A7, SLC39A11, SLC8A3, SLC9A2, SLCO1A2, SMAGP, SMARCA2, SMYD3, SNTG1, SNTG2, ST7, STAB2, STAMBP, STK32A, STOX2, STXBP6, SV2B, TAB1, TAC4, TBC1D4, TCF4, TDRP, TEAD2, TENM2, THSD4, TLL1, TMEM132D, TMEM161A, TNIK, TNRC18, TNRC6C, TOX4, TRHDE, TRIM9, TSHZ3, TSNARE1, TTC29, TTC34, TTC39C, TTC7A, TULP2, UBASH3B, UBN1, ULBP1, VSTM2L, WWOX, ZCCHC4, ZDHHC19, ZFAND1, ZFPM1, ZMYND8, ZNF135, ZNF385A, ZNF385D, ZNF484, ZNF83
Column: 41421_2024_652_MOESM2_ESM.xlsx-Table_S14-Unnamed_4

Genes (56): ADCY2, ADGRV1, ATP2B2, BMPR1B, CACNA1E, CAMK1D, CAMK2D, CAMKK2, CREB1, CREB3L2, CRIM1, DAAM1, DKK3, DTX3L, EDNRA, EFNA5, ENAH, EPHA2, ESR1, FTO, GNAQ, GNAS, HDAC4, HTR4, ITPR3, LPAR1, MAGI1, MAGI2, MAGI3, NTRK3, NTSR1, PDE1A, PDGFC, PGF, PHKB, PIK3CB, PLCG2, PPARGC1A, PPP2R5E, PPP3CA, PRICKLE1, PTK2B, PTPRD, RASSF5, ROR2, RPTOR, RYR1, RYR3, SLC10A7, SLC8A1, TAB1, TLE1, TLE3, TLN2, TRDN, VANGL1
Column: 41421_2024_652_MOESM2_ESM.xlsx-Table_S15-Unnamed_1; 41421_2024_652_MOESM2_ESM.xlsx-Table_S15-Unnamed_2

Genes (42): ADCY1, BMPR1B, CAMK2D, COL2A1, CREB5, DHTKD1, DKK2, EFNA5, ESR1, FGF22, GNAL, HDAC4, ITGB3, LEPR, LGR4, LPAR3, MAGI3, MCOLN2, NCOA2, NOS2, NTRK2, PCK1, PDE1A, PDE1C, PDGFD, PLCB4, PLCG2, PPP2CA, PRKAA2, PRKACB, PRKCA, PTPRD, RNF43, ROR2, RPTOR, RSPO4, RYR1, RYR2, SCD5, SREBF1, TLN2, TRDN
Column: 41421_2024_652_MOESM2_ESM.xlsx-Table_S16-Unnamed_1; 41421_2024_652_MOESM2_ESM.xlsx-Table_S16-Unnamed_2

Paper: PMC10933295
